Gene lists read by software from the paper's tables and supplementary files (Rummagene). Names were converted to human gene symbols, whatever the organism studied; row order is not kept.

Genes (31): MMP2 NAV1 POU5F1 TP53 AIFM2 TULP4 CDH1 CCND1 E2F7 RUNX1 FANCC TNRC6A PALB2 MKI67 HPN EMSY TP73 MUC16 PROM1 PIDD1 CCNE1 PRICKLE4 BYSL KIF23 UVRAG PLK1 RSF1 TMEM14C CXCL8 VAV2 PISD
Column: pone.0271539.s007.xlsx-All_SNPs_49_genes_val_coh-Gene; pone.0271539.s007.xlsx-All_SNPs_49_genes_val_coh-SYMBOL
Caption: analysis are presented on heatmaps (S2 Fig), in Table 3, and in S4 and **S5**  New and known SNP and non-SNP variants of high or moderate impact in the validation cohort, found in 49 genes with altered expression in the experimental cohort.(XLSX)  Click here for additional data file

Genes (14): TMEM14C NAV1 MKI67 CDH1 UVRAG MUC16 RSF1 PLK1 PROM1 FANCC TNRC6A KIF23 VAV2 CCND1
Column: pone.0271539.s007.xlsx-New_SNPs_49_genes_val_coh-Gene; pone.0271539.s007.xlsx-New_SNPs_49_genes_val_coh-SYMBOL

Genes (83): PMAIP1 PIDD1 BYSL BBC3 PTPN2 NAV1 ING1 AIFM2 MKI67 PTK6 HIF1A TP53 CXCL8 MMP9 GPRC5A PCID2 GADD45A PROM1 TNRC6A PISD STMN1 PPIA CEBPA JAG2 BRCA2 RUNX2 NANOG VAV2 TMEM14C SOX2 COL4A2 VEGFA RSF1 TERT THOC5 MMP2 NOXA1 ESR1 SNRPD3 MEA1 FZD3 FANCC MYC UVRAG MUC16 TCEA3 HDAC2 CDKN1A ZBTB8A TP53INP1 DNMT3B KRT7 TULP4 CDK4 PRICKLE4 HPRT1 SFN GUSB TIGAR DDB2 RUNX1 CCNE1 TP63 DNMT3A HDAC1 PLK1 CDK2 TNIK E2F7 POU5F1 EMSY PDRG1 TP73 CDH1 SCGB1D2 PTK2 EPAS1 HPN VGLL1 CD44 PALB2 CCND1 KIF23
Column: pone.0271539.s003.xlsx-Genes_analyzed_by_RT-qPCR-Gene_symbol
Caption: a Real-Time qPCR-based evaluation of expression in the experimental cohort is shown in the **S1 Table**  Eighty genes analyzed by Real-Time qPCR in the experimental cohort with corresponding TaqMan assay IDs.(XLSX)  Click here for additional data file

Paper: PMC9307210
